Paper: PMC11734498
Source: Rummagene, which extracts columns of genes from supplementary tables. Genes are given as human symbols even where the study used another organism, and not in the table's order.

Column: 12920_2024_2075_MOESM2_ESM.docx-4-Ensemble_ID; 12920_2024_2075_MOESM2_ESM.docx-4-Gene_symbol
Genes (30): POLR1A, AKAP1, LAS1L, TIMM44, GRWD1, GCN1, NOLC1, XPO5, ATIC, COA4, MYBBP1A, RRP1B, AARS2, USP36, DNAJA3, URB1, NUP210, NOP56, NOP14, NAT10, BMS1, PPRC1, POLR1B, GGA2, POLR3D, POMGNT1, NUP188, PDCD11, TSR1, NOL6

Column: 12920_2024_2075_MOESM2_ESM.docx-5-Ensemble_ID
Genes (27): TNFSF14, CAMK2G, PBX2, NDE1, ST6GALNAC2, PHF12, KIAA0319, ARAP3, KY, GAB2, DPEP2, RAB11FIP1, TREM1, HCAR3, SLC19A1, TDP2, NECAB2, REM2, CFAP92, ADGRE3, HCAR2, UBN1, ZDHHC18, MME, RNF19B, EPHB1, ERF

Column: 12920_2024_2075_MOESM2_ESM.docx-5-Gene_symbol
Genes (28): HCAR3, CFAP92, TDP2, TREM1, MME, EPHB1, PHF12, CAMK2G, PBX2, ADGRE3, SLC19A1, HCAR2, GAB2, ZDHHC18, ERF, ST6GALNAC2, ARAP3, NECAB2, REM2, KY, UBN1, DPEP2, TNFSF14, NDE1, KIAA0319, CEP63, RAB11FIP1, RNF19B

Column: 12920_2024_2075_MOESM2_ESM.docx-6-Ensembl_ID
Genes (11): PPRC1, RRP1B, LAS1L, NDE1, NAT10, TREM1, DNAJA3, ZDHHC18, MYBBP1A, KY, ADGRE3

Column: 12920_2024_2075_MOESM2_ESM.docx-6-Gene_symbol
Genes (12): DNAJA3, NDE1, NAT10, RRP1B, ADGRE3, TREM1, KY, LAS1L, PPRC1, ZDHHC18, CEP63, MYBBP1A

Column: 12920_2024_2075_MOESM2_ESM.docx-9-Ensembl_ID; 12920_2024_2075_MOESM2_ESM.docx-9-Gene_symbol
Genes (42): SOX13, METAP1, RUNX3, FGFBP2, HSPD1, PAFAH2, BDH1, RORC, CRELD1, SLC41A3, IL5RA, RPL14, CHST10, CELSR3, EOMES, TGFBR3, ZAP70, STMN1, CNR2, PPIE, CD8A, MRPL19, IMPDH2, NMUR1, EEF1B2, ZNF589, ATIC, CACYBP, MRPS25, B3GNT7, ARL4C, MANF, LCK, FCRL6, AGAP1, QARS1, CD247, IKZF2, TNFRSF4, SV2A, LRIG1, USP46

Column: 12920_2024_2075_MOESM2_ESM.docx-10-Ensembl_id; 12920_2024_2075_MOESM2_ESM.docx-10-Gene_symbol
Genes (32): ZNF654, MOB3C, MON1A, TFG, UBE2F, DRC8, LOC124904542, KIF1B, RLF, HOPX, FCRL1, RGL1, LAMB3, ZNF445, PLGLB1, ABL2, A3GALT2, ACSL3, SLC39A8, AGFG1, IL1RAP, MAP3K20, QTMAN, SPRED2, COL9A2, TRIM71, GALNT2, RASA2, LGALS8, IL10, NFXL1, LYAR
